Gene lists read by software from the paper's tables and supplementary files (Rummagene). Names were converted to human gene symbols, whatever the organism studied; row order is not kept.

Genes (126): ABCD1 ACOT9 AKAP17A AMOT APEX2 APOO ARHGAP6 ARMCX3 ATP2B3 ATP6AP2 ATP7A BGN BTK C1GALT1C1 CCDC22 CD99L2 CDKL5 CHM CLCN4 CLIC2 CSTF2 CTPS2 CYBB DIPK2B DNASE1L1 DRP2 DYNLT3 EBP EFNB1 EIF1AX EMD FAM50A FGF16 FLNA FTH1 FTSJ1 G6PD GEMIN8 GPC3 GPKOW GPM6B GPRASP2 GRIPAP1 HAUS7 HCCS HDAC6 HPRT1 IDH3G IL13RA1 IRAK1 L1CAM LAMP2 LDOC1 MAGEE2 MAGT1 MAOA MAP7D2 MAP7D3 MBNL3 MED12 MED14 MOSPD1 MOSPD2 MPP1 MSL3 MSN MTM1 MXRA5 NAP1L3 OFD1 OGT OTC OTUD5 PABIR2 PBDC1 PDK3 PGK1 PGRMC1 PHKA1 PHKA2 PIR PLP1 PLS3 PRDX4 PRICKLE3 PRKX PRRG1 RAB9A RAB9B RBM10 RBMX RLIM RNF128 RP2 RTL5 SAT1 SEPTIN6 SLC10A3 SLC25A5 SLC9A6 SLC9A7 SLITRK2 STK26 SYAP1 SYN1 TFE3 TMEM185A TMEM35A TMLHE TSPAN6 TSPYL2 TXLNG UBA1 UBE2A USP11 USP9X VBP1 VEGFD WDR44 WDR45 XG ZBTB33 ZNF182 ZNF185 ZNF711 ZNF81
Column: 12864_2025_11240_MOESM1_ESM.csv--Gene_Symbol

Paper: PMC11780778
